Paper: PMC12103499
Gene lists read by software from the paper's tables and supplementary files (Rummagene). Names were converted to human gene symbols, whatever the organism studied; row order is not kept.

Column: 41467_2025_60133_MOESM4_ESM.xlsx-Figure_1H-Figure_1H
Genes (53): IFI16 ATG7 IRF3 ISG15 OAS1 ISG20 IRF9 HERC5 TRIM25 POLR3D STAT1 OAS2 PPM1B PML NLRC5 IFIT5 IFIH1 EIF2AK2 DHX58 TRIM5 IRF1 AP1S2 MX2 DTX3L GBP3 RSAD2 NT5C3A BNIP3L APOBEC3F DDX60 PLSCR1 TLR3 UNC93B1 PARP9 IFIT3 IRF7 OASL ADAR IFIT2 SHFL STAT2 AIM2 RTP4 OAS3 IFI44L TRIM22 IFIT1 IFNL1 RIGI TRIM38 GBP1 APOBEC3G IFITM3

Column: 41467_2025_60133_MOESM4_ESM.xlsx-Figure_2A_D-Unnamed_0
Genes (29): RAB35 PSMB8 HLA-DQB1 HLA-C RAB4A HLA-DMA HLA-DRB1 RAB5B CTSS RAB8B HLA-B CTSL HLA-DPB1 HLA-A RELB HLA-DRB5 RAB10 RAB32 HLA-E HLA-DPA1 HLA-DMB HLA-DRA RAB27A RAB34 CTSH AP3B1 CD74 RAB6A HLA-DQA1

Column: 41467_2025_60133_MOESM4_ESM.xlsx-Figure_2A_D-Unnamed_9
Genes (10): PSMB8 PSMB5 PSMB2 PSMB7 PSMB9 PSMB6 PSMB3 PSMB10 PSMB4 PSMB1

Column: 41467_2025_60133_MOESM4_ESM.xlsx-Figure_4-Figure_4B
Genes (61): DMAP1 APOBEC3G APOBEC3C EXOSC3 KDM1B APOBEC3D ALKBH3 SMUG1 H1-1 H1-4 H1-2 DNMT3B H4C12 H2BC11 H3C13 H2BC14 PLD6 BAZ2A MPG MTA2 H3-3A HEMK1 H1-3 H1-5 DNMT3A PICK1 EXOSC4 EXOSC6 TRIM28 APEX1 NEIL2 MTRR TRDMT1 ASCC2 EHMT2 ALKBH1 MBD4 NTHL1 APOBEC3F ASCC3 KMT2A H2AC21 FOS GATAD2A ATRX H3C2 ALKBH2 TDG ATF7IP EHMT1 UNG H3-7 PRMT7 ASCC1 DNMT1 MGMT H1-6 EZH2 EXOSC5 GNAS H2AC19

Column: 41467_2025_60133_MOESM4_ESM.xlsx-Figure_5-Unnamed_1
Genes (39): CERT1 TXNDC11 ATP2A2 PLA2G6 THBS1 SEL1L PIK3R1 HSP90B1 UFL1 P4HB PPP1R15A TMEM33 TMX1 TMBIM6 EIF2B5 HSPA5 SDF2L1 DDRGK1 ERP44 TXNDC5 PTPN1 BBC3 SRPX TRAF2 WFS1 TMEM259 TMTC3 DNAJB9 PDIA4 DNAJC10 EIF2AK3 ERO1A PDIA6 TMX3 HYOU1 PDIA3 TMX4 PDIA5 CEBPB

Column: 41467_2025_60133_MOESM4_ESM.xlsx-figure_S2-figure_S2A
Genes (124): BST2 HSP90AB1 C9 MX2 HLA-DMB BTN3A1 PIAS1 TNFAIP1 EIF2AK2 CD96 IFITM3 CHUK AIM2 IFI30 CALCOCO2 BTN3A2 HLA-DMA TRIM5 KLHL20 SMAD3 OASL CDC37 MR1 ENPP1 LCP2 TRAF3 TRIM26 ADGRE5 STING1 MAP4K2 NECTIN1 TRIM27 PRKRA HLA-DRA IL1B C3 MT2A FAS HLA-C OAS1 CTSC ISG15 HLA-E ELP1 PTPN2 IKBKG HLA-B AZI2 BMPR1A IGF1R KYNU SHFL HLA-DQB1 TRIM68 ETS1 RNF216 NMI TRIM22 IRF2 CTSS GBP1 LTBR PML SP100 HLA-F CD276 PNP OTUD7B IL1RAP TRIM62 OAS2 HLA-DRB1 JAK2 TRIM56 SEMA3C OAS3 HLA-DQA1 ICAM1 MID1 CD44 CD70 HLA-A STAT1 THBS1 IRF7 ADAR FTH1 TRIM38 SEMA7A CD40 TRIM25 TCF12 DPP8 EXOSC9 SP2 HLA-DPA1 HLA-DPB1 HLA-DRB5 CD74 CITED1 PLSCR1 PRKCD CEBPB SNCA CD274 GTPBP1 TNFRSF10B C1QBP ZEB1 IRF3 IRF9 XAF1 TRIM21 IRF1 NFIL3 TNFRSF10A GBP2 FYB1 ATP6V0A2 TLR6 ILF2 JAK1 PRELID1 RFX1

Column: 41467_2025_60133_MOESM4_ESM.xlsx-figure_S2-figure_S2C
Genes (25): HLA-G HLA-DPA1 HLA-E TAPBPL HLA-DQB2 HLA-DRB1 HLA-DQA2 HLA-DMB HFE HLA-B HLA-DPB1 HLA-F HLA-C TAP2 ERAP1 HLA-DOA HLA-DRB5 HLA-A TAP1 HLA-DQA1 HLA-DQB1 HLA-DRA HLA-DMA HLA-DOB TAPBP
